Paper: PMC12191887
Source: Rummagene, which extracts columns of genes from supplementary tables. Genes are given as human symbols even where the study used another organism, and not in the table's order.

Column: diseases-13-00179.nxml-Table_1-Regulated_Genes_and_Pathway
Genes (6): BTK, EDA2R, FOXP3, IL2RG, IRAK1, TLR7
